Source: Rummagene, which extracts columns of genes from supplementary tables. Genes are given as human symbols even where the study used another organism, and not in the table's order.

Genes (19): C6, CD82, C4A, PLAC8, C3, C2, C9, C12orf57, MIEN1, SUPT20H, C5, POLR3F, C7, POLR3G, NUCLEOLIN, POLR3H, CKLF, TBL1XR1, BBS9
Column: 41598_2025_Article_31755.nxml-Table_2-Compound

Paper: PMC12808273
